Paper: PMC4361878
Gene lists read by software from the paper's tables and supplementary files (Rummagene). Names were converted to human gene symbols, whatever the organism studied; row order is not kept.

Column: srep09205-s1.pdf-0-CBX1
Caption: Supplementary InformationSupp Fig and table
Genes (10): CRHR1 FMNL1 HEXIM1 HEXIM2 KIF18B MAP3K14 MAPT NMT1 PLCD3 TBX21
